Paper: PMC5702307
Gene lists read by software from the paper's tables and supplementary files (Rummagene). Names were converted to human gene symbols, whatever the organism studied; row order is not kept.

Column: fpsyt-08-00247.nxml--Gene; fpsyt-08-00247.nxml--Results
Caption: biomarkers that were linked with age-related cognitive decline in several recent association studies (Table **1**)  Relevant studies in genetic biomarkers on age-related cognitive declineADAMTS9APOEBDNFCASS4COMTCR1DNMT3ARESTTOMM40Circadian clock genes
Genes (9): ADAMTS9 APOE BDNF CASS4 COMT CR1 DNMT3A REST TOMM40
